Gene lists read by software from the paper's tables and supplementary files (Rummagene). Names were converted to human gene symbols, whatever the organism studied; row order is not kept.

Genes (9): AKT1, BCL2, EGFR, IL6, SRC, STAT3, TLR4, TNF, TP53
Column: dddt-19-1451.nxml-Table_3-Name

Paper: PMC11878122
